Paper: PMC9110813
Gene lists read by software from the paper's tables and supplementary files (Rummagene). Names were converted to human gene symbols, whatever the organism studied; row order is not kept.

Column: fphar-13-902049.nxml--Targets
Caption: recently, a series of evidences demonstrated that exosomal miRNAs could participate in osteosarcoma progression (**Table 1**)  Exosomal miRNAs involved in osteosarcoma progression/DKK3SCAISOCS3CALN1AGAP1PDCD4TRA2BGATA2
Genes (8): CALN1, AGAP1, TRA2B, SCAI, PDCD4, GATA2, SOCS3, DKK3
